Source: Rummagene, which extracts columns of genes from supplementary tables. Genes are given as human symbols even where the study used another organism, and not in the table's order.

Genes (46): IGF1R, PDCD1LG2, STX7, VAMP8, IGF2R, BICRA, PTPRE, ROR2, CD302, PTK7, TNFRSF10B, ROBO1, EPHA2, NOTCH2, BST2, NECTIN2, STX12, PVR, JAG1, EFNB2, PTPRJ, HFE, CEMIP2, CD99, PLXND1, PLXNB1, DDR2, PLXNA1, HLA-B, IL13RA1, MCAM, ALCAM, SLC39A3, IL10RB, MPZL1, PECAM1, DAG1, F11R, ADAM15, SIRPA, TPBG, ERBB2, EFNB1, NOTCH1, PTPRA, ICAM1
Column: mmc4.xlsx-Sheet1-GeneID
Caption: infection when compared with CRISPR K5 virus (as represented by blue dots) (Figures 3C–3E; **Table S3**)  Table S3. Cellular Proteins Targeted by KSHV K5, Related to Figure 3The list contains host proteins that are significantly (q < 0.1) downregulated by control lytic KSHV infection when compared with lytic infection with CRISPR K5 virus

Paper: PMC7567700
